Paper: PMC3155975
Source: Rummagene, which extracts columns of genes from supplementary tables. Genes are given as human symbols even where the study used another organism, and not in the table's order.

Column: 1471-2105-12-310-S3.XLS-TNBC_CEIs-Unnamed_0
Caption: factors that together explained 57% of the variance in the CPC genes (Additional file **3**)  Additional file 3CEIs derived from three tumor types. CEIs derived from DNBC, Stage III ovarian cancer and early-stage lung cancer by consistent principal component analysis  Click here for file
Genes (100): AKR1B10, ID4, ALDH3B2, IGF1, UBD, BCL2A1, FABP4, ALOX15B, TMC5, CXCL9, VGLL1, SCNN1A, MIA, AR, COL4A5, RARRES1, MMP1, TFAP2B, SCRG1, PDPN, PIP, FOXA1, MUC1, CA12, GPX3, S100P, CLDN8, IGL, CCL8, SRD5A1, PGC, CKAP2, CDKN2A, ACE2, CYP4F8, DPT, SLPI, KMO, IDO1, LCN2, CD36, APOBEC3A, PON3, CXCL12, FASN, UGT2B28, TNFRSF17, G0S2, CSPG4, HPGD, LBP, CLCA2, ADH1B, HMGCS2, ENPP2, SERHL2, EN1, AQP3, KYNU, SLC26A2, POU2AF1, SFRP1, CHI3L1, SERPINA1, KRT17, ALCAM, BRINP3, CLIC3, S100A9, IVD, BIRC3, CXCL11, CALML5, FBN2, C4B, MYBL1, CXCL13, CYP26B1, DHRS2, SFRP4, ADIPOQ, CSF2RB, TMEM45A, IL23A, CHI3L2, SLC26A3, SCUBE2, KRT6A, KLF5, KRT6B, NTN3, AZGP1, MLPH, GPM6B, ABCA12, FGFR2, KLK6, SULT1C2, C4A, AGR2

Column: 1471-2105-12-310-S3.XLS-OVC_CEIs-Unnamed_0
Genes (296): SCGB2A1, JCHAIN, FCMR, PEG10, SOX11, TNFSF10, NCAM1, CDH18, SULT1C2, SDK2, HTR3A, SERPINA1, HMGCS2, PLAC8, CLDN11, RYR1, FAM13C, CXCL11, GABRP, TMC5, CYP3A5, FOXL2, ITGAL, IGFBP5, HIF3A, CYB5B, CCL5, CEACAM1, ACTA2, NDNF, BBOX1, BIRC3, HPSE, COL1A1, FMO1, SALL1, FBN1, POU2AF1, FBN2, PTGS2, FGFR1, PTH2R, SLC1A1, FGFR3, MYCN, FABP4, KITLG, MYCL, AQP3, ASCL1, RNF128, SFRP4, LHX2, IL20RA, PMEPA1, ADGRG2, AMIGO2, PIP5K1B, TDO2, SCUBE3, PTPRD, HGD, CEACAM6, SERPINA3, NLGN4X, KYNU, MMP12, SLC6A15, LOX, HOXD1, IGL, CPM, FN1, IFIT2, AFF3, S100P, GPRC5A, LHX1, IFIT1, ABCA8, DTNB, SERPINE2, IFI44L, IL23A, LCN2, PIGR, CTSE, HOXD3, TOX3, ST7L, ETV1, PTPRN2, LAMA3, COL5A1, DNAI7, CNTN1, SFRP1, XDH, EPYC, NXF3, CD27, TFPI, CXCL1, IGFBP6, LAMP3, IL7, COPG2, SLAMF7, TCF7L1, PTPRR, HOXD4, ITGB6, RSAD2, CCR2, INSL3, CEACAM5, NUP62, BAMBI, STXBP6, CCN6, HLA-DQB1, ALDH3B2, SEMA6A, COL10A1, DPP4, CA12, SATB2, MALL, CYP1B1, COLEC11, VNN1, FERMT1, DNAJC12, SMAD9, CDH6, HEPH, CD44, TUBB2B, DIRAS3, PTK6, ALPP, CCL20, PLP1, HLA-DQA1, COMP, DACT1, H1-2, CCND2, HOXA9, HOXA3, CHRNA1, CHI3L1, GNG4, CKAP2, SAA2, RHNO1, ADAMDEC1, USH1C, CDH2, VTCN1, CAPN6, CXCL10, TGFB2, PTPRC, COL14A1, IL13RA2, ID1, MGLL, GNLY, ALDH1A1, STAR, MFAP5, DLX5, C1orf116, NALF1, ARHGAP6, CD38, TFF1, AGR2, ITGBL1, DOK5, NTRK2, IDO1, SLC44A4, ADAMTS9, LRRC17, ADRA2A, CXCL9, ME1, FLRT2, LGALS2, SCIN, PDGFRA, ZNF423, ACTG2, CD2, CXCL3, WFDC1, GZMA, TFF3, TNNI1, OGN, COL9A3, CCL8, HS3ST1, GPM6A, ADAMTS3, NT5E, CAMK2N1, GCNT3, SERPINE1, ALPL, SERPINB5, ATP10B, MET, ADH1B, TSPAN5, VCAN, EYA4, TNFRSF17, ASPN, HEY1, POPDC3, MUC5B, PCDH7, RARRES1, IL11RA, ERBB4, SLC6A20, GDAP1, FZD2, NR2F1, CDH11, CCL19, MFAP3L, MS4A1, TCN1, ZBBX, TSPAN8, COL4A6, CYP2B6, PCP4, IVD, RUNX1T1, TCF21, NTN3, FLRT3, MYBL1, DHRS9, CD52, NAALAD2, POSTN, TMEM158, GREM1, TMSB15A, MMP11, TIMP3, EGR1, SLC1A3, BCAT1, LAMA1, GREB1, HMGA2, SPON1, EGR3, EFEMP1, EFS, GHR, CXCL14, CXCL13, COL11A1, POU2F3, ANPEP, LAMP5, PCDH8, GZMB, UBD, SAMHD1, ATP1A2, DMBT1, FGF9, CYP4B1, SLC6A14, ZIC1, TMEFF1, POF1B, FOXA2, MFAP4, EDN3, NOX4, COL2A1, PDZK1IP1, ADAMTS5, CXCL2, GULP1, CES2

Column: 1471-2105-12-310-S3.XLS-LC_CEIs-Unnamed_0
Genes (230): GABRP, CBR1, MET, ALDH1A1, SOX2, FGFR3, QPCT, PIGR, CBR3, ADH1B, CRH, SERPINA3, ARG2, UGT1A3, FGA, GGH, TNFSF11, RBP4, G6PC1, APOA2, PLGLB2, NEFL, VTN, BAALC, MAGEA3, IGF2, HSD17B6, CLU, CYP4B1, FGB, CHST1, COL11A1, PIR, MLLT11, IFT57, AGER, GC, GSTA2, SLC7A11, KRT17, TTR, AHSG, INA, CST6, ITIH1, MAGEA12, TFPI2, SCG5, PLA2G10, VNN1, UCHL1, SFTPD, DUOX1, CTNND2, BPIFA1, PRSS3, PCCA, ASCL1, DUSP4, PSCA, CRLF1, ANXA10, GPX2, WNT4, IGFBP1, SLC1A1, CXCL5, ANXA8L1, CES1, GP2, KRT15, UGT2B15, OLR1, FOSB, PLG, HMGCS2, LAMA3, ANXA1, DLK1, TUBB2B, CLDN18, WIF1, SERPINA5, TMPRSS2, S100P, FABP1, DDC, TSPAN8, G6PD, IGL, HBA1, AKR1C3, MSMB, ALB, MAGEA10, MUC5AC, DMBT1, TM4SF5, SERPINC1, HRG, DNAJC12, SCGB1A1, BEX1, SOX9, AMY1A, AZGP1, SCG2, UGT1A1, EREG, C4BPA, APOB, MMP7, NEUROD1, APOM, IGF2BP3, ALOX15B, APOH, HPGD, SERPINB5, PTPN13, MYCN, PI3, CHGB, PAH, EGFR, MAGEA6, DUSP9, S100A8, CH25H, KLK12, PGC, PEG3, CA2, ITIH3, LPL, ESR1, HOXD1, CALB1, CAV1, MAGEA2, AGT, AKR1B10, TUSC3, AMBP, SST, PCP4, KYNU, LGALS4, SH2D1A, CHI3L1, TFF3, TFF1, LIPC, ITIH2, APOC3, CNGA3, IFI44L, FST, TOX3, RET, TPSB2, HPR, FZD10, LRRC31, ANOS1, KCNE4, NTN3, AKR1C1, IGFBP2, CTSE, HP, FGL1, TFR2, AQP1, UGT1A6, HAL, F2, SCN3A, FGG, UGT1A9, MAGEA4, ASGR2, CLDN10, FOLR1, HLA-DMA, KLK11, CXCL8, CPS1, FABP4, SNAP25, CALCB, PCSK1, SCEL, PAEP, AREG, CXCL11, ALDH3A1, C1orf116, MUC4, KIT, INSM1, AKR1C2, PDE10A, KRT6B, DUOX2, PROM1, TESC, LCN2, NQO1, CALCA, ANG, HPX, HBB, KNG1, CHRNA9, CHIT1, NCAM1, CLIC5, CXCL9, MSLN, TFF2, APOA1, SFTPC, TSPAN7, GATA6, HGD, ARL14, CGA, MUC5B, ADIRF
